Paper: PMC4777304
Gene lists read by software from the paper's tables and supplementary files (Rummagene). Names were converted to human gene symbols, whatever the organism studied; row order is not kept.

Column: v1.xml-Table_1-Gene_symbol
Genes (32): ALDH1A2 CLDN10 CNTN4 FOXI2 GAD2 GALNT17 GRIK3 HOXA9 HS3ST2 IRF8 ITGA4 KCNA3 KCNK12 NETO1 NPY2R NXPH1 PDE10A PENK RGS17 RUNDC3B RYR2 SALL1 SLC35F1 SNAP91 SOX14 ST6GALNAC5 STAC2 TMEFF2 TMEM132D VSX2 ZIC1 ZNF529
